Gene lists read by software from the paper's tables and supplementary files (Rummagene). Names were converted to human gene symbols, whatever the organism studied; row order is not kept.

Genes (19): BGN, BMP2, FABP4, CHST6, ANGPT1, PCNA, ALDH1A1, SOX9, DSP, GATA2, ALDH3A1, MYOG, NEFM, GFAP, GAPDH, FOXO1, B3GNT7, GATA4, NGFR
Column: JCMM-22-3119-s001.docx-2-Gene
Caption: Three research grade cadaveric corneal tissues deemed unsuitable for transplantation (Table **S1**)  Click here for additional data file

Paper: PMC5980160
